Paper: PMC8961439
Source: Rummagene, which extracts columns of genes from supplementary tables. Genes are given as human symbols even where the study used another organism, and not in the table's order.

Column: IJG2022-9305081.nxml--Description
Caption: the correlation between YY1 and immune markers through the GEPIA2 database. As shown in **Table 1**  The association of YY1 expression and immune markers in GEPIA2TumorRCD8+ T cellCD8BT cell (general)CD3EB cellCD79ANatural killer cellKIR2DL3KIR2DL4KIR3DL1KIR3DL2KIR3DL3KIR2DS4NeutrophilsCD11bCCR7Th1STAT4TNF-α(TNF)Th2STAT6STAT5AIL13TfhTh17IL17AT cell exhaustionCTLA4LAG3TIM-3Mast cellsTPSAB1CPA3MS4A2HDC
Genes (21): HDC, KIR2DS4, STAT6, CD3E, CTLA4, CD79A, STAT4, KIR3DL3, IL13, CPA3, CCR7, KIR2DL3, KIR2DL4, TPSAB1, CD8B, STAT5A, KIR3DL2, LAG3, IL17A, MS4A2, KIR3DL1
